Paper: PMC11578521 (part 1 of 2)
Gene lists read by software from the paper's tables and supplementary files (Rummagene). Names were converted to human gene symbols, whatever the organism studied; row order is not kept.

Column: pcbi.1012543.s004.xlsx-S2_uORF-connected_transcripts-gene_name_GENCODE_v39
Genes (928): TMEM177, ZNF548, SEC31A, AVL9, SIRT2, MEGF8, AGBL5, KLF4, NABP2, ZNF280D, GPATCH4, ATP11B, RHEB, JHY, EIPR1, PKN3, CCNC, ROCK1, SLC39A8, OXNAD1, FUT8, CSGALNACT1, FAM13A, ATG4D, ANAPC1, GNL3L, XRCC6, CHRNB2, USP16, BUD31, AGL, DDHD2, POLR3H, TOR1AIP1, RABGGTA, ARHGEF11, DCLRE1A, ETFDH, ZNF41, NCDN, PIK3C3, ADAT1, DMXL1, DARS2, PNPLA8, BSCL2, LATS2, ZBTB38, PPP1R15A, AP4E1, MAF1, UBL3, NEIL2, PRDM4, CEMIP2, SLC46A3, NBPF15, TMEM116, PEX2, SP3, AKAP9, PSD3, APBB2, PLOD3, RIC8A, FOXN3, SFMBT1, SMG5, KDR, ELMOD3, PIDD1, MUTYH, HBS1L, PTPA, SUPT5H, PLCL1, OSR2, THAP5, PRRC2C, BRD4, PCBP4, ZC3H7A, POT1, WIPF1, CYP2R1, ZNF714, WDFY2, WBP1, ARPC4, CEP63, TMF1, SLC36A1, RUVBL2, RFTN1, AREL1, SERP1, PRMT2, HERPUD2, TBC1D17, SLC2A3, FASTKD4, NCOA7, HERC4, IGF1R, MYO10, SLC37A4, SMG7, NCOA3, CNIH2, FKTN, PLD3, TMEM198, TLK1, SIM1, NSMF, CDC42BPB, ANKRA2, TRIM62, NAGA, IWS1, TSPAN12, NR1D1, HPS4, ELF2, WASF1, CDK16, RPS15A, UBOX5, SLC29A1, ZFAND2A, N4BP2, ZC3H11A, BRD3, MPHOSPH9, IFRD2, KIF9, NUDT9, UBE2D3, G2E3, CDR2L, PPP4R3B, PHF7, RBCK1, SESN1, BEX3, PPP6R2, RNF14, CTNS, ERG28, SATB1, SORBS2, PCNX1, MIGA2, C17orf67, PSMA1, PDE8A, USP8, AIDA, MAP3K3, TTLL5, ZNF33B, KIF1C, HYCC2, ERCC3, FLAD1, HIRA, PSMC5, YIPF4, LIG1, DHTKD1, SLC16A5, METTL4, WNK1, ZNF829, JAG1, ANAPC13, EIF2S2, MAPK6, CEP15, JKAMP, NIPA2, BRD2, PARP6, MAP3K11, IKZF5, METTL25B, LRRFIP2, UNC13B, ZFP69, NCOR1, TSC22D4, RBPJ, STK11, RPL10, SERF2, MEGF6, STAMBP, LPAR2, OGG1, SLMAP, NIPBL, FBXO9, UBTF, SEMA4D, EIF5, ETF1, PIKFYVE, MAVS, RUSC2, PLK4, CDH13, C2CD3, MTIF2, SLC25A40, ASXL2, TUSC3, METTL13, LZIC, TTC9, IMPDH1, PARP3, WIPI2, FDPS, PPP1R16A, USP1, SLC38A6, TNFRSF1A, NDUFC1, ZNF461, ANO6, XPR1, KCNH2, IPO8, FBXL15, EHBP1, SPRING1, RNF43, ARHGAP33, RHOBTB3, ANAPC15, ZNF836, ZNF599, PRR14, LIMA1, MCRS1, POLR2I, ABCA3, ZFYVE26, AP1AR, PIAS2, TRAK2, SH3BP4, UBP1, CAB39L, KITLG, SMAD7, CMAS, ZNF10, EYA3, ZNF655, MAP4K3, MATK, TCEA1, STAT6, LDB2, ALKBH5, ZBTB17, STK16, IGBP1, ZNF248, ZNF592, SLC8B1, SETD5, ZC3H7B, PDZD8, ATG2B, NR1H2, TLE3, AGO3, CLMP, MRRF, NBEAL1, WDR4, MTSS1, LRRIQ3, PRMT2IP, PTPN14, FKRP, FAM13C, FNDC3A, BAHCC1, FURIN, FLCN, ZNF124, RSPRY1, KLHL3, HDAC5, ZNF304, SEC14L1, DOCK5, MVP, RTN2, SCN9A, GOLGA4, ZNF619, B3GALT4, CDADC1, RELL2, NUDT2, ZNF134, ZEB2, KLHL24, CHID1, RPA2, SLC41A1, SVIL, CDC14A, IL6ST, RTEL1, FER, NUMB, EFNB1, NUP50, ZNF841, RIPOR1, KLHL2, RFX5, CPT1C, PROSER1, LRRC14, TASOR2, UBAP1, FZD6, PLEKHG3, PXYLP1, DNAJC2, DCAF13, TMEM243, MAST4, KRIT1, ABLIM3, JPH2, FBN2, E2F8, PLEKHO1, DENND5A, STIM2, AKAP10, MARCHF9, ASB7, OTUD4, JAKMIP1, DEDD, MATCAP1, GTF2H1, SIDT2, MREG, NAP1L4, SLC45A4, ZDHHC4, CDC42BPA, SLX4, FAM222B, ZNF724, CWC22, KAT6B, RB1CC1, CYB5A, PLPPR2, RPL17, SMUG1, THTPA, EIF4G1, BBIP1, MTR, COA1, RNF13, USP37, PABIR2, MARCHF5, TFAM, FZD1, SLC16A9, GSTCD, CUX1, PSKH1, SYTL5, MMD, SNX13, ETV6, ETV1, UGDH, RPL31, TLE1, GRB2, BTN2A2, TMTC3, SMS, SPOPL, MAPKBP1, PDPR, RPS6KC1, SPHK2, HMGXB3, IGSF3, SLC30A5, DNAJC10, GFOD2, RHOBTB2, PSEN1, PPP4R3A, CTTN, PRELID1, MAPKAPK5, MAN2A2, KIDINS220, C2CD5, ZNF227, ROR1, PIK3R2, SSR1, ACAA1, LAYN, YTHDF1, TCF19, ABL1, PRRC2B, CNOT1, TENT2, ZNF761, UBE2E3, EXTL3, RNF146, KIF16B, ENTPD7, FAM234A, USP32, PTPN21, LDB1, NPAT, OARD1, TRIP11, SMIM3, CUL1, IL15, ACVR2B, ZNF597, SULF1, RHBDD3, PHF12, MEA1, LAMA4, ZMYM6, SLC10A7, AMBRA1, EHBP1L1, PLXNB2, SLAIN2, EIF4G3, ALDH1B1, SENP6, PALD1, PIK3CD, MYO19, MYO18A, ZNF45, ALG12, ZFYVE9, CHPF2, HENMT1, GPAT4, FYCO1, IBTK, ZNF438, RREB1, RSF1, IKBIP, ELL2, CNOT7, ZNF200, ANGEL2, KIF18A, KANK1, BROX, DDAH2, GSK3B, NCKAP5L, AGGF1, MARK3, ATRX, ENTREP3, IPO7, ORC4, ZNF521, RGMB, COA6, TMEM168, PIH1D1, STRBP, CSK, BIVM, TFAP2A, KLF7, ELP1, LSM1, SETX, ROBO1, MYO9B, RABEP1, NFE2L1, SLF2, LMTK2, ZNF316, CLCN3, MOSPD2, BLTP3B, PARL, MRPL13, TRAF7, DCAF11, BCL6, JMJD1C, INTS3, GLUL, ZDHHC5, GPR153, RNFT1, FHIP1B, ZNF736, MMS22L, GGPS1, COX14, SRSF5, JADE1, RHOBTB1, ATOSB, CCDC88A, KAT6A, OPA1, LYPD1, BFAR, ZDHHC1, TRPS1, COMMD7, MSL2, PPM1F, PTPN4, ZNF568, THOC6, RNF8, HYCC1, GRIK2, SCARB1, NCOA2, GPSM3, SLC35H1, RAD17, PIK3CA, RUNX1, ERCC6L2, GAL3ST4, ZFAND4, EBAG9, YARS1, LIMK2, FANCI, CASD1, POC1B, FNDC3B, ABCB9, AKAP11, VRK3, KIAA1191, GNG4, ABCA7, ZNF180, PTEN, PLAGL1, DYRK1B, ZNF184, TMEM65, C14orf93, DZIP1, FAM135A, MARK2, EGLN2, HYAL2, C1RL, GOLIM4, VCF2, WDR13, SCLT1, GRAMD2B, MICAL2, SEC22C, DDAH1, SH3BP5L, PUS1, RNF34, SLC11A2, SLC35C1, CDC27, ZBED4, HELZ, PCSK9, SAT1, PHF21A, ATG4A, ARMC10, USO1, AHI1, MTFR1, CES2, EMC9, TMEM150A, RNF168, RNF145, FEM1A, DEF8, SPRY1, SCAP, GMCL1, SMURF2, ITPRIPL2, HNRNPC, CEP89, TAF7, TANK, ZNF700, TRIP12, DYRK2, ICA1, HSF1, SAV1, SAR1B, ZNF74, PPP6R1, IER2, ARHGEF9, LUZP1, SLC30A9, SMAD5, RWDD1, ST3GAL6, GULP1, PCNX3, MINDY3, ESCO1, CD2BP2, DCAF6, PCIF1, PLEKHA3, TMEM94, RAB17, TCF4, DHX9, KATNB1, SLC39A9, ZNF875, LACC1, SLC7A6, TXNRD1, ADGRA3, ZNF689, WRN, LRRC45, ZBTB39, KCNAB2, DCP2, KXD1, WRNIP1, NCAPD3, ZDHHC9, TSC1, SETD1A, SLC35E2B, TNFRSF14, TICAM1, FAM204A, SLC75A1, CCDC80, CDHR1, DCP1B, OCIAD1, UBE3C, CAPN10, EEIG1, RRAGB, CLOCK, RPTOR, PHTF1, CGGBP1, DIPK1A, NOL3, FAM110D, SLC39A11, RNF11, KHK, AURKAIP1, SPECC1L, SLC9B2, CCDC159, MON1B, ERBIN, UBE3B, SPPL3, POLQ, GGA1, ARL5A, SCN5A, BTAF1, STC2, SLC61A1, RALB, SPRY2, PEX12, PEX26, KATNBL1, CFLAR, ZDHHC16, TBC1D20, EVL, CABIN1, CENPK, COL19A1, AZIN1, SLC52A2, CENPS-CORT, NME7, C1S, PRKX, KCTD1, REV3L, CTPS1, LMBR1L, CNOT10, NHLRC3, IST1, SLCO2B1, TNFRSF21, PREB, SUCO, CDKN2C, TNRC6A, P4HTM, PTPN13, ZNF266, LRRK1, EI24, DTX3, AIRIM, FAM149A, DEMA1, ZNF76, ARHGEF12, ENTPD4, EXO1, MATN2, FGD2, ADCY7, CASKIN2, SGIP1, INPP4B, EXOC5, LRIG2, CILK1, AHDC1, TCTN2, PRDM10, FAM111A, PITPNM1, CD63, SMAD6, EOLA1, MBD5, RIF1, CLPTM1L, GFRA1, CYP39A1, SEMA6D, EIF4G2, C4orf33, ANKRD52, TMEM138, APLP2, ZNF420, KBTBD2, ZNF429, DNAJC4, ZNF283, NSUN6, MBD4, PAM, RUSC1, NDST1, ELP5, LRRC39, RAB30, NME1-NME2, TASP1, SNUPN, BET1, CCNB1IP1, NUDT5, RC3H2, CXCL16, ITGB8, SPRYD3, CCDC71, RHNO1, URI1, CLN3, M6PR, NUAK1, ABHD17A, JOSD2, MAPK8IP1, RGL1, CEP128, PRKAG2, AMOTL1, TULP4, DHX34, PTPRF, SLC7A8, NKAPD1, VGLL3, METTL23, CCAR2, WWP1, CCNH, CEP290, MAPDA, DAXX, RELN, ADK, GFM2, HRAS, HACL1, GAS1, TCP11L1, CUL5, SUPT20H, PRKD3, OSBPL11, USF1, GTF3C5, LRIG1, ZNF142, MINDY1, PGAP6, ZNF37A, ITSN1, SLC35A5, BBS9, KBTBD3, XPOT, ZNF32, CPLANE2, BDP1, CDKL2, PDCD10, ATP2B1, ZNF664, MORF4L2, NEK4, AKAP8L, ZNF790, STYX, ZNF611, HTT, ICE2, RAB31, USP53, ARHGAP24, KMT2E, DCAF12, USP6NL, LINS1, MGAT4B, CDH11, TBC1D16, GNPAT, HPS1, ZNF383, MID1, FAM131A, CDK8, CCDC106, ANKRD11, BCLAF1, SMIM15, ZNF670, SBF1, SLC38A1, PI4KB, ZKSCAN5, NUDCD1, HPS5, TRIM41, STING1, CCNI, SPATS2, ST3GAL3, CEP104, AFF1, NIPAL3, CHST3, MAP3K20, ATP2C1, ABAT, GALNT11, ALS2, USP9X, CREBL2, LPXN, CYB561A3, KCTD18, TMEM125, SLC66A1, MORN4, ALKBH8, GMPPA, PCED1A, TPCN1, TMEM230, TAF2, RBBP8

Column: pcbi.1012543.s006.xlsx-S4_uORF_conservation_scores-Unnamed_1
Genes (1812): SLC41A1, SLCO5A1, LDB2, CABIN1, ZNF142, FOXN2, ZNF652, BRD4, RPL13, GNL3L, POLR3H, ICE2, MYEOV, HELZ, NEK6, DCP2, TOGARAM1, CPEB4, PRR11, TMEM64, DICER1, CLDN7, ARHGEF12, CDADC1, TMEM184C, MARCHF4, KLHL3, IGBP1, PROSER1, E2F1, ZNF599, RNF14, HOXA3, BMP5, SH2B3, XPR1, CHRM2, LDB1, NINL, ZNF639, SIM1, ADAT3, TIGD2, ELMOD3, SATB1, PHOSPHO2, IRS1, KXD1, ST6GALNAC4, ZHX1, METTL23, USF1, ETV1, CUTA, HERPUD2, SEMA6D, ZC3H11A, ZNF561, ZNF266, HMSD, PPM1H, SESN2, E2F8, RAF1, SMURF2, ENTPD5, SLC29A1, PLAGL1, USO1, CNTRL, PTPN13, PTEN, C10orf71, RUVBL2, POT1, RNF146, C1S, NR2F2, ATG4A, SMAD7, SESN1, SLX4, PCGF5, ZSWIM1, SYTL2, SFXN3, ZFYVE9, ZFYVE1, KCNK5, SOCS2, CAPN10, TCF4, CDC42SE2, NKAPD1, NFE2L1, DUSP16, ATRX, CREB3L4, NR3C1, AGGF1, FASTKD5, LIMA1, SORBS2, PPP4R3A, PRR15, SLC10A3, MYO9A, SMPX, NLGN3, EPHA3, GALNT11, N4BP2, EHBP1, XRCC6, PPP1R15B, FAM111A, NEK8, MOB3B, BTN3A1, ZNF670, NTNG1, ZKSCAN4, CC2D2A, MMS22L, SGSM3, C11orf71, FBN2, SMO, INPP5E, TRMT1, PHACTR2, THUMPD3, HS3ST3B1, CDK16, PLEKHO1, USP8, FGFBP3, NDUFC1, KAT6B, UNC13B, DCAF11, DZIP1, SEC22C, MRS2, PARP6, KITLG, ZNF229, FKTN, ZNF227, TOR1AIP1, GPRIN3, CLMB, MICAL2, B4GALT4, IPO8, MANEA, RAB30, ZNF10, MOSPD2, BACE1, ZNF672, SUPT20H, PSKH1, DTNA, PCDH10, NCAPG2, POFUT3, HYCC2, ZNF611, ZC3H12A, SCD5, FIBIN, ERCC3, ZMYM6, TRIM56, CYB561A3, ENTPD4, RB1CC1, GBA1, BMPR1A, RHOJ, MBD4, RREB1, ICA1, MAP3K11, ADAT1, CSRNP3, JOSD2, KLHL9, CUX1, PGAP6, KBTBD3, C2CD3, UBP1, MREG, OARD1, LRRC10, RFTN1, CHD9, UBOX5, FBXW5, URI1, MATN2, LRRK1, ELMO2, ZNF383, ACBD5, IRX3, SLC20A1, CDH13, MARK2, VRK3, PRKAG2, TLR3, ZNF134, FEM1B, RBSN, CHSY1, LRATD2, KATNBL1, STING1, NOD1, RNF43, TSPAN33, RUSC2, ALG12, ZDHHC14, ACAA1, GMPPA, GFOD1, GPR63, SMS, NME7, SHOC2, TIMMDC1, MYO10, XRCC2, HTT, PTPRK, ZNF790, PRMT2, SMAD5, TWNK, UBN1, CHRNB2, SIRT5, SETD1A, XPOT, CYLD, ACOT8, FOXN3, TENT2, SNX13, SERF2, JAG1, ARL5A, ANKEF1, ATG4D, EIF5, ZNF668, M6PR, SLC35C1, HPS5, RC3H2, PLEKHA3, SLC20A2, ALCAM, CYYR1, MBNL1, EXTL2, TRAFD1, PPM1F, MFHAS1, MINDY1, CNIH2, NR1D1, ZNF420, SMG5, FAM120AOS, NCOA3, ETF1, NABP2, SAT1, TMEM126B, MIS12, PPM1A, FGD6, MORN4, FAM110D, SMARCD3, SLMAP, ZNF524, CYP2R1, BIRC2, CDC42EP4, MYL6B, LYRM1, TATDN2, CCAR2, LRP11, DCAF8, MARCHF8, MZF1, CHST2, CLN8, C2CD5, TPST1, MED7, RRAGB, DGLUCY, ZDHHC16, HRAS, POLQ, CCDC88A, PAFAH1B1, PIK3R1, KCNH7, KIAA0319L, PCSK7, TRIP11, FAN1, MINDY3, SOCS6, FBXL3, LMTK2, BPGM, CES2, ZNF317, OXNAD1, SLC16A14, TBC1D17, DPH2, IPO13, GUCD1, GAL3ST4, RNF152, SNRK, MTSS1, RGL1, RPL17, EMC8, DCAF16, PIAS2, ANKRA2, ETFDH, MPHOSPH9, BBX, CCNC, FAM13A, GLT8D1, NR2F1, BBS12, STN1, TMEM39A, FZD1, PSMG3, YARS1, SLC46A3, TINF2, SSTR1, RALBP1, FAM53C, MAP3K3, EIF2S2, TMEM198, ICE1, HDAC9, ITCH, MMD, CDKN2B, ZKSCAN5, ZNF83, GOLM1, ELP5, PRR7, LAMA4, PHYKPL, PSPC1, HMGN5, MAN2A2, CUL1, CENPN, TASOR2, CDC42SE1, PALM, SLC52A2, BRD3OS, DTX3, FAM131A, NKX2-5, SMUG1, PKN3, MEGF9, RMI1, SCN9A, UBTF, PPP1R15A, AIRIM, MEIS2, PLXNB2, EBAG9, IGF1R, RXRG, CIAO2A, AKAP8L, LIN28B, CYP39A1, BLTP3B, ZBTB14, CXXC4, SMIM3, EIF4G1, ZDHHC6, AZI2, MCRS1, ZNF875, IRF3, NAGA, GPRASP3, FZD9, SLC35H1, KDR, SIDT2, RPL26, CNOT10, LYPD6, ETV6, JADE1, GMPR2, METTL16, GRB2, UQCC6, RNF41, RAB31, FAM24B, ALAS1, TMTC4, DCUN1D3, AJUBA, ATXN1, RHEB, METTL13, NCALD, FAT1, ZNF329, ETV5, PCGF3, MTIF2, ANP32E, ARMCX5, PDZD8, KIF16B, TNRC6A, SLC37A1, HOXB6, B3GALT4, ZNF438, EXTL1, MBOAT1, TRERF1, HDAC5, HSD17B2, ASXL2, CNNM2, ST3GAL6, LEF1, USP6NL, POMK, FAM149A, ZNF394, SVIL, PRRC2A, SPATS2, ADAMTS4, SENP5, RALB, FOXO3, HSPBP1, SNX33, GPR153, KCNMB1, SPPL3, SCARB1, YIPF4, DLC1, ZNF770, MARCHF5, DCP1B, ABLIM3, ZNF248, PPP2R3A, MVP, SMG7, OSBPL2, CNOT1, COA1, JAKMIP1, ZBTB38, RHBDD1, YTHDF1, LRRC14, ADK, GAS2, NAP1L4, NRP1, PLD3, MSL2, CLMP, BEX3, REPS1, ZNF75D, COX14, RNF168, CSNK1G3, COMMD7, STARD7, GPATCH4, RWDD1, EMSY, ZNF76, NIPA2, NRARP, METTL4, MAN1A2, TMEM230, ECSIT, PHF12, CDH11, USP9X, IGDCC3, PALD1, TMTC3, CDHR1, SLC10A7, ESCO1, SPATA2, RFX5, STK16, FUT8, DEDD, C17orf107, ATG2B, SMIM15, CDKN2C, ABCC5, TBC1D16, PABIR2, MIGA2, MYOCD, ZNF649, FJX1, CEMIP2, WAPL, CFLAR, WASF1, NFIL3, ZNF619, PHF3, AP1AR, PELO, PI4KB, ZNF891, POMGNT2, PPP4R3B, SLC25A44, ZNF518A, ZBTB21, MEA1, C12orf57, UBE2E3, MBNL2, PPP6R1, SLC35E3, PIGW, GNPAT, NUAK1, ZNF860, NETO2, SLC45A4, DCAF13, SIRT2, RFFL, KCNMA1, MAP7D1, TSPAN12, ROCK1, EDC3, S1PR1, ZEB2, ENOX2, DDHD2, APBB2, SAC3D1, JMJD1C, PLK4, KLF7, HPS4, PCDH7, SEC31A, ZNF33B, KMT2E, FGF5, FANCI, CAMSAP2, WRN, POGLUT2, TMEM243, PSMA1, HDHD3, FMNL2, WIPF2, SLC9D1, METTL9, NUDT2, FBXL15, FAM13C, KANK1, VWA7, ZNF610, GFOD2, GOLGA4, NME1-NME2, TNFRSF19, B4GALT3, IL6ST, DIPK1A, RARG, PPTC7, SULF1, DBNDD1, TECPR1, NSUN6, TNFRSF1A, TTC9, PIK3CD, MATCAP1, NBEAL1, NF2, EIPR1, TMEM183A, GJA3, LIMK2, COL19A1, BTD, PLAGL2, CCDC106, ENTREP3, ZNF200, ATP2B4, LRRC8D, SGSM2, FBXL4, KCNH2, NET1, SLC16A9, PKIB, GALNT18, PCED1B, SHTN1, RASSF2, PITPNM1, OSBPL11, PHETA1, TRAF7, STIM2, ZNF501, RNF34, TMEM60, ZNF829, RAI1, MBTPS1, ANKRD12, RBFOX2, ZBTB16, FBXO45, ZBTB37, INPP4B, CCDC85B, INTS13, RAB3IP, PIDD1, USP37, DXO, PCIF1, CHPF2, ORAI2, KHK, MTHFD2L, UCP2, UBL3, TMEM79, HIPK3, TOMM40L, TCP11L1, SH3BP5L, MAPK8IP1, B3GNT5, COMMD5, LIG1, ELL2, THAP7, DNAJC22, TTC9C, TUBG2, GGPS1, ALS2, SH3BP2, RSPH3, CAB39L, KIF1C, DAPK1, TMEM45A, TYW3, WNK1, TLE1, ORC4, BBS9, ITPRIPL2, TRAK2, UBE3B, PUS7L, AMZ2, SYTL5, USP32, GJB3, MTSS2, LRRC39, MAPKAPK5, GOLIM4, ABCB9, TST, PLD5, TEN1, FLCN, PNPLA8, GJC1, CLASP1, LPAR2, FBXO44, TESK2, AMMECR1L, PEX12, HS3ST3A1, CTNS, IL17RE, KCTD18, RIOK1, ATRAID, TASP1, SEMA4D, DNAJB2, ZNF689, ASB7, TMEM185B, WNT5A, PPP1R14B, DIDO1, TMEM116, PAFAH2, GFRA1, SHLD2, ST3GAL3, RBPJ, RAB9A, KCTD1, CLN3, PTGER4, NCKAP5L, CDK8, CD2BP2, KAT6A, COPS5, FHIP1B, TTBK2, C19orf44, DCLRE1B, FAABTP, AKAP10, PREB, SAR1B, KIF3C, ABHD13, NFE2L2, TOR1AIP2, C1RL, SERP1, PTPN14, FNDC3A, AXIN1, AGL, LRIG2, ZNF548, GPER1, KIAA0040, WRNIP1, NXPE3, VAC14, LYSMD1, PDGFA, RNF182, MGAT1, LRRC8A, BROX, AURKAIP1, ZFAND2A, RANGAP1, TRIM14, ZNF445, SMIM29, SPRY1, KIF9, USP16, PRDM10, SPRY2, SLC30A9, SELENOF, FBXO40, GULP1, SPSB4, CEP89, ERCC6L2, DUSP18, KIF3B, TBXA2R, YIPF1, GPSM3, SLC2A3, PRELID1, IBTK, PEAK1, NBPF1, TMEM150A, TMEM51, IL24, GSK3B, KBTBD6, LIMD1, HRH2, GASK1B, FASTKD4, ZNF521, FBXO46, PLXNA2, GPR137, KLF9, CSK, ZNF322, ALKBH8, TAF4B, ZNF496, TAF2, ARL4C, STYX, TRIM27, SEMA3A, PCBP4, ZDHHC8, FURIN, CMAS, RNF13, TLE3, ECHDC1, EEPD1, MOSPD3, SIPA1L3, CEP78, KBTBD11, ZNF174, TBCCD1, ARL6, FOXO4, FGFR1OP2, PAM, SHB, MUTYH, MEGF8, RTEL1, CEP63, MAST4, PANX1, BIVM, ZMAT3, FAM204A, MARCHF9, STAMBPL1, HIPK1, ARPC4, PIGF, PHC2, LAYN, AIDA, MOK, EOGT, ENTPD7, ARMC10, DR1, DSEL, EXOC5, GTF2H1, FEM1A, NR1H2, OGG1, SSR1, JHY, SP3, PHF6, GOLPH3, PKDCC, CCDC71, TXNRD1, FNDC3B, SPOPL, USB1, DARS2, DENND5A, NEURL2, PSD4, STX17, GCNT1, BECN1, GNG4, ZSCAN30, MYO18A, ZC3H7B, LZTS3, BMI1, NOTCH2, WDFY2, MGAT4B, TMEM106C, RBBP8, RHOQ, ATP11B, OTUD4, CALCRL, FANCB, NCOA2, SLC25A40, ABHD2, MAPDA, SUCO, UBE3C, GANC, ZBED3, SUPT5H, ZNF180, MIEF1, REV3L, PDE8A, PCSK9, THOC5, IPO7, TYK2, FGD1, RAB11FIP2, PIGV, RNF145, EVL, PSMC5, NBPF15, ZSCAN5A, DHX34, CEP290, ERLIN1, MTUS1, TAOK3, MINK1, LRRC2, AGBL5, GPR19, LRRC45, PIKFYVE, TBC1D20, MAP3K21, FGF7, PRR14, CDKL2, BFAR, MORF4L2, NIPBL, HACL1, MTR, OSR2, ARSJ, ST6GAL1, TTLL5, SBF1, CASD1, ZNF304, RABGGTA, GARRE1, HMGXB3, GPSM2, ZNF714, GAS1, LRRFIP2, STRBP, PREPL, ATG13, NCOA7, IER2, ACVR2B, DEMA1, EGLN2, SACK1G, MYO9B, ARID1A, SLC68A1, ST6GALNAC3, CYB5A, ZBED4, NHLRC3, TTLL4, EGR3, HIC1, BSCL2, ATOSB, UVRAG, EFNB1, TMEM177, LMBR1L, STK11, PPP1R37, PLOD3, TSC22D4, CCNB1IP1, SPHK2, DSE, DDAH1, MFAP3, ATP2C1, UBE3A, BCL2L1, ZNF740, POC1B, ALDH1B1, INTS3, BCL2L11, MGLL, HYAL2, TRIM41, MYNN, PCNX1, ABTB2, ZBTB4, PSD3, SETD5, TICAM1, G2E3, LRIG1, VASH2, IST1, CPT1C, PALLD, RPTOR, ANKRD13C, SLC25A51, FAM167A, FBRS, DMXL1, SH3RF2, RAB11FIP3, METTL22, BCAR3, RHOBTB2, AZIN1, EI24, CLCC1, MTIF3, PDE4DIP, TRUB1, EXO1, FIGNL1, C5orf22, ABHD17A, DYNLL1, KIDINS220, MEGF6, KRT8, SCAP, ZNRF2, ABCA7, CLPTM1L, PHF21A, CENPS, KRCC1, NUDT5, CD63, ANKRD50, RAB12, BDP1, KBTBD2, TAF7, WDR13, SPRYD3, NHSL1, CHST3, TRAPPC2, MAP3K20, GHDC, NAB1, NUDT9, ZNF543, TYW1, ERVMER34-1, ABL1, AP4E1, SERPINB7, CARF, RPL9, GLUL, RPA2, ZDHHC3, TMEM140, HAND2, THOC6, LPXN, CTBP1, SLC25A26, WDR20, PTP4A2, IFRD2, PTPRF, HOMER1, CEP68, PHF19, ZBTB39, FZD5, SPOP, LTAP1, RTN4R, SLC37A4, ZNF621, WWP1, POLG, RPS6KL1, MTRES1, AHDC1, RALGDS, CYB5D1, EXTL3, RSPRY1, TSC1, LURAP1L, ZNF586, CLCN3, BPNT1, DRAM2, CCDC159, IWS1, DACH1, KLHL36, TPST2, ZNF184, CUL5, FDPS, PCNX3, PPP6R2, RPL10, PIK3R2, ZNF37A, UBAP1, COX16, TCTN2, MRRF, P4HTM, PLPPR2, RNF130, PTPRG, CDK4, CACNA2D2, APLP2, PIGN, CCDC90B, POLR2I, WIPF1, AMOTL1, ATXN1L, PTPN4, MAF, BRF1, SCAF4, XRCC3, ZNF391, NCK2, SNRNP25, ANG, WHAMM, OCIAD1, TET1, ZDHHC4, ATP10D, S100A6, ATP2B1, HIRA, KLF4, IKBIP, ZNF614, ZBTB17, NACC1, HENMT1, RAB22A, PRKX, ROBO2, STC2, PLEKHA1, CCDC80, TMEM168, TULP4, TPCN1, EXT1, GMCL1, PPP1R3B, AKR1A1, BDH1, SPEN, RITA1, JKAMP, AMPD3, PLEKHM3, MFSD6, ARHGAP33, KLF13, PDCD10, SLAIN2, IMPDH1, RAP2A, RPL31, MARK3, ZNF429, SLC7A8, BTG1, METTL25B, RAB23, AFF1, ALKBH5, ITGB1BP1, CTTN, HYCC1, LZIC, GUCY1A1, NR2F6, MTF1, SUCLA2, ERMAP, PIGM, CDC27, CTBP2, DMTF1, HPS1, HERC4, LSM1, ANGEL2, SLCO2B1, C1orf105, TCF19, MANSC1, MAPK4, TUSC3, SPECC1L, LCMT1, CNOT7, ZBED8L, DOCK5, PCED1A, STAT6, CSNK1G2, NPAT, IFT80, GPT2, CBX5, LDAF1, SLC75A1, SBK1, ELF2, RHNO1, SLC8B1, SPRTN, KIAA1191, PPP1R16A, MAF1, PTPA, IGSF8, EOLA2, CPSF2, SLC35E2B, DYRK1B, MIPOL1, DBF4B, CILK1, NUP50, PDGFC, CREB3L1, ROR1, ATP5PF, SFMBT1, C17orf67, P2RY1, SLC7A6, GPAT4, TMEM129, KLHL24, GRIK2, ACP6, HSF1, CENPO, ARHGAP5, MTFR1, SH3BP4, WBP1, NUDCD1, AMBRA1, PRR5-ARHGAP8, SERTAD1, GSTCD, AKAP9, SLC16A5, PCNX4, OLFM1, TMEM63A, REST, AGO3, ARHGAP24, NR1H3, DCAF12, LPGAT1, DHX9, SEC14L1, RCAN1, ZFTRAF1, SNRPN, FKRP, TMEM208, ADORA2A, PIH1D1, ANAPC13, TNFRSF14, PDE3B, PNMA1, UBE2D3, ZNF761, RGMB, ADRB2, PXYLP1, ZFYVE26, RUSC1, PEX26, ANAPC1, PRMT2IP, TCAIM, ITSN1, FAM174A, METTL6, FBXO9, CDC14A, WDR89, PTP4A3, NLGN4X, ISG20L2, ITGB8, USP21, RELN, PLAG1, BET1, THTPA, TMEM65, THAP5, TMF1, RPS15A, BMPR2, JPH2, EMC9, LACC1, ZNF148, EIF2D, MLLT3, AVL9, SH3KBP1, MID1IP1, ZDHHC7, CD36, FLRT2, ZNF736, CDC26, SLF2, SRSF5, PALS1, FEM1C, RUNX1, GPR39, BCLAF1, LOXL1, PKNOX2, CEP104, RHOB, EYA3, AKT1S1, HOXA1, CRLS1, DCAF6, C14orf93, MAPKBP1, BACH1, CREBL2, FILIP1, DBP, THRAP3, POM121, RTN2, OPA1, STAMBP, MED1, TFAM, BUD31, WDR5B, FANCC, DNASE1L1, ZFP69, SLC66A1, EHBP1L1, ZNF146, FLAD1, ANO6, GPBP1L1, ASPHD2, FAM135A, RNF138, RABEP1, NEIL2, SYNPO, ANAPC15, MID1, MBD5, MYO19, SF1, UGDH, ABCA3, SGMS1, PTPN21, HR, RIPOR1, COA6, NDST1, ST3GAL1, SCHIP1, LHFPL2, SETX, BBIP1, WDR86, SLC30A4, TRIM38, HYAL1, LRRC27, ST3GAL2, KCNAB2, LATS2, CHST15, ADGRA3, PLCL1, DENND2C, MAP4K3, SLC39A9, LRRIQ3, ZNF816, ZNF41, SLC61A1, DNAJC2, SOX4, CDC42BPB, PDIK1L, SLC39A7, GABRP, MATK, POLD2, TRIM69, SENP6, GGA1, BRD2, ZNF565, NT5M, PDPR, SOCS1, CIB2, IMP3, MMP15, TRIM62, IKBKE, SLC38A6, KIRREL3, CPLANE2, RASA1, FASTKD1, SGK3, HNRNPC, NR1D2, CCP110, GPATCH2, PIP5K1A, SPRING1, HIPK2, MARCHF3, PRRC2C, ZNF841, EMD, ANKH, FRS2, PHF7, ZNF124, ERRFI1, BAD, ZNF45, RARB, KCNA5, SLC35A5, GATA2, USP38, MRPS21, ERCC8, CPED1, KLHL2, PLEKHG3, CTPS1, ZNF32, IL15, FZD6, SCN5A, RNF8, JOSD1, GFM2, FZD3, BCS1L, C4orf33, BCL9L, CDR2L, RHOBTB3, CEP128, ANGPT2, DEXI, SPAST, KIAA1958, WDR24, BCL6, TMEM125, PHTF1, C17orf100, SLC38A1, BTN2A2, ZDHHC9, BCL2, ZNF283, BCL11A, RSF1, CCNI, TMEM250, IL20RB, EEIG1, LYSET, ZNF17, NIPAL3, SOCS4, ZNF316, TMEM138, TMEM100, SLC39A8, CACNB2, RHBDD3, TECRL, FARP2, BMP4, DYRK2, WAC, RAB17, STON2, ELP1, A4GALT, ADCK2, TRMT2B, FBXO5, ZFHX3, DCLRE1A, ERG28, ADCY7, TRPS1, PIK3CA, DUS4L, ZNF664, KCNMB4, ZDHHC21, NETO1, FAM222B, ERAP2, USP1, PIK3C3, BRD3, LUZP1, CDC42BPA, C11orf24, PDE1C, LGR4, LYSMD3, SLC36A1, PARP3, GTF3C5, CENPK, TLK1, ARHGEF9, QSER1, RPS6KC1, DGCR8, NUMB, STX7, GEMIN6, RTN4IP1, NFIB, RPL34, CXCL16, ZKSCAN2, SRD5A1, MRPL13, IVNS1ABP, SMAD6, SIPA1L1, BMP2, EIF4G2, AREL1, ARHGEF11, PRRC2B, WASHC5, KCNJ8, ANK3, SGIP1, NEK4, ZBED11, DHTKD1, DNAJC10, ZNF568, PITX1, MTUS2, NCOR1, KIF18A, RELL2, NCAPD3, ZNF592, ZNF260, CGGBP1, ZDHHC1, AHI1, BAHCC1, FAAP24, TNFRSF21, RNF26, EIF4G3, AP5M1, VEPH1, ZNF202, THAP2, SNX11, ADAMTS9, SLC33A2, ZFP62, NUDT4, UBE2V1, SAV1, GBA2, HBS1L, ZNF35, ZC3H7A, ELOC, ELK4, SCLT1, SQLE, ZNF461, CASKIN2, CCNH, RBM7, LINS1, GRAMD2B, KATNB1, IGFBP4, TBL1X, ZNF74, SLC39A11, VRTN, TCEA1, PUS1, SLC38A7, ELOVL6, TFAP2A, CWC22, ZNF345, TRAM1, DDAH2, MAVS, PRSS12, ANKRD11, THYN1, ROBO1, PEX2, CTDSPL, SOX12, MTERF1, MACF1, ERBIN, CHID1, VGLL3, SNUPN, NOL3, LARGE1, MON1B, ZNF518B, ZNF597, CFAP221, LSM10, PTTG1, ZDHHC5, ANKRD52, HPCAL1, TBC1D5, EOLA1, PRKD3, NOL8, LYPD1, RPP25L, NSMF, ZSCAN32, DORIP1, FER, SEPTIN9, ZBED5, UBL7, ZFAND4, TYW5, IKZF5, RAD17, PPARD, EPN2, FYCO1, SBF2, SCMH1, USP53, ZBED8, ZNF836, R3HDM1, DENND2B, RIC8A, BDNF, TMEM94, CLOCK, STK40, CEP15, RIF1, INSYN1, CANT1, INHBA, KRIT1, BTAF1, RNF6, CSGALNACT1, RNFT1, DEF8, RABL6, PSEN1, SRCAP, RNF144A, NACC2, CLCN4, SPMIP4, DAXX, NUDT3, SLC30A5, LHFPL6, FGD2, MAPK6, NCDN, RNF11, CNOT6, USP9Y, RABEPK, SP4, RBCK1, PARL, TRIL, AKAP11, YIF1A, FGF1, SLC9B2, SLC11A2, TANK, NDST2, DHX30, SNX19, ABAT, DNAJC19, WDR4, SLC45A3, AGPAT4, IGSF3, VCF2, TLNRD1, PRDM4, TRIP12, FAM234A, GNAZ, C18orf54, WIPI2, RHOBTB1, CHST9, C8orf88, DNAJC4, DHFR2, ZNF585B, PTPRA
